Gene lists read by software from the paper's tables and supplementary files (Rummagene). Names were converted to human gene symbols, whatever the organism studied; row order is not kept.

Genes (42): ASNS, C1QTNF1, CD5L, CDKN1A, CHAC1, CSF2RB, CUX2, CYB561, FCGR3A, FCGR3B, FGL1, FKBP5, FMO3, GPNMB, HPX, IL18BP, ITGAX, ITGB3, ITIH3, LBP, LCN2, LRG1, MAP3K6, MARCO, NNMT, PER1, PLIN4, PLXNB1, RASGEF1B, S100A8, S100A9, SAA1, SAA2, SCARA5, SIGLEC1, SLC13A5, SLC37A1, SLC41A3, STAB2, USP2, VILL, ZBTB16
Column: mmc1.pdf-0-Human; mmc2.pdf-10-Human

Genes (34): C1orf116, CD74, CEBPD, CIITA, CLN6, CXCL2, ESPN, FBXO31, FERMT3, FLT4, HK3, HLA-DMA, HLA-DMB, HP, INHBB, ITGAL, ITGB7, ITIH4, MFSD2A, MMP9, NFASC, PARVG, PLCG2, SEMA6B, SIGLEC9, SLC13A3, SLC16A5, SOCS3, STAB1, STEAP4, UAP1L1, VASH1, VAV1, WDFY4
Column: mmc1.pdf-1-BATF2; mmc2.pdf-11-BATF2

Paper: PMC10492032
